Source: Rummagene, which extracts columns of genes from supplementary tables. Genes are given as human symbols even where the study used another organism, and not in the table's order.

Genes (870): NR1D2 RNF11 TIGD2 TNFSF10 ZBTB18 MT-ATP8 HACE1 RPS3 SFRP1 NAA50 CPNE2 NVL OAS3 GNB1 SPPL3 MX1 NEIL3 SYTL2 TUBA1A TPRG1L DNAJB2 TMEM184B MYOF MT-ATP6 MAPKAP1 CDC6 MCL1 PDCD1LG2 WBP2 KAT14 FANCL MMS22L SLC12A7 ATR WEE1 NDFIP1 CHTF18 SREBF2 SAMHD1 GPR161 TRIM26 MICAL1 PDGFD COPG1 OLFM1 DKK1 BBOF1 CETN2 KRT80 TOP3A FASN RFWD3 HAT1 HSPD1 COPB1 MAGT1 LRRC17 UST AGAP1 MR1 GMPS IPO5 DIO2 ZNFX1 MRPS6 SPATC1L GBA1 AKT3 TMEM130 PLXNA3 ANXA9 SEC14L2 ASF1B AMPD2 FAM117B LIG1 C16orf54 DBF4 IL15RA THBS1 LIFR SPTLC3 ANXA11 USP1 C2CD3 TIMP2 FANCI ZFAND5 RGL2 LTK PHLDA1 SKA3 CPSF7 CNP NQO1 AAMDC KIF5A ANXA1 CD24 SC5D POLE CHST15 HS1BP3 MINDY1 SPIN4 KIF20B PITPNA STX10 KLF13 MND1 NDC1 ERRFI1 CENPK CCDC69 FAM114A1 TNNT1 SERBP1 CDK6 RETREG2 HDAC6 PIM3 RNF130 XKR5 PLAC8 JPH2 APOBEC3B ITGB3BP PLSCR1 RAD54L ACAP3 HELLS GINS4 WASF2 PABIR3 SLC4A7 YPEL5 NASP VAT1 TNPO1 EIF3K PLK2 HSPA4 MTHFD1 MCM6 HERC6 STAT1 TNS3 ZBED4 CSRP1 KDELR3 SOWAHC GBP4 RAP1B ARPC2 CORO2A CRYBG1 MGST3 TRAP1 DNMT1 ORC3 STARD10 MVK LRP5 C5orf34 ID2 SAP30L C1R C4orf46 PLEKHH3 PNPLA6 LEF1 SAMD4A MPP1 SAMD9L FDFT1 FARSB TBC1D17 GADD45A NUP188 CD63 RHOQ KIF3C WNT5B ESPL1 MCM2 LIN54 CMPK2 DAG1 NSMF STAT2 SLC39A11 NUP107 L1CAM TMEM52B KIF11 MLPH IFI44 FADS2 RPRD1B CENPU ENC1 SH2B3 FAM171A1 P3H4 PRAF2 UHRF1 NLRP1 KBTBD6 RECQL4 CYB5B NTN1 TGFB1I1 MTOR LRRK1 MALT1 MEIS1 NTAN1 ILF2 DAD1 ZMAT3 XPNPEP3 RPL22L1 CHMP1B BTBD19 ARSJ STX17 YWHAZ CAPNS1 GEMIN5 IFI44L NARF NRBP2 TYRP1 BRK1 AHNAK POLQ CYTH2 ATAD5 RMI2 FMNL2 SHISA4 ACO1 PKNOX1 FBXL2 PITPNC1 MELK GRAMD4 TMEM123 ORC6 SUPT16H INHBB SOCS3 LIX1L MYO19 ORC1 ITGB8 CYBA ISCU ESYT1 CCNE2 TBC1D25 GDI1 IFIH1 HK1 NDC80 ADAR CHD1 TCTA MCM5 NFKBIA SLC38A12 RSAD2 CAPS PRUNE2 MAGED1 TMPO DNA2 BIRC3 TMTC3 KCNN4 SETDB2 MOV10L1 FANCA CENPN ZNF358 SNX33 NUAK2 RCN3 MCM7 SLC16A13 TMEM120A MPST E2F1 VASH1 MKNK2 WBP11 SFXN3 EZH2 MT1F PXMP4 P3H2 OPLAH GNAI2 SEC31A RTL8B SUV39H1 DHCR7 ARMC9 DBN1 SLC5A3 LIMA1 NDEL1 UNG RBBP6 EXO1 S100A4 HNRNPD RNF187 MAP3K3 MPPED2 DYNLL2 LYPD1 FBXO5 KCNE4 MEST MAP3K14 EPS15 TIMELESS PGPEP1 FAM43A EHBP1L1 CMTM6 AZIN1 PNN CLCN3 RFC3 TMTC1 SKA2 ACSL3 ITGBL1 GNG2 SLC12A9 CALM1 GSTCD RHOA DONSON RAB1B CDKN1A LRIG1 WDR62 AMOTL2 ZNF124 VPS28 ITGA10 GPRC5C ZWILCH PCCA DSTN NFE2L3 COL1A2 ANKRD26 ARL10 EIF2AK3 CRIP2 EMP2 IL7R SERTAD4 BAG3 TBC1D2 IER5 NRIP1 NUCLEOLIN STRA6 TNFRSF12A MVD RAB11B S1PR1 PHETA1 DDAH1 ABCA3 BRCC3 PFAS STYX SKI NOG EIF4G1 MRPS25 SEC23A PECAM1 CEP89 LAMB1 SIRT2 SARAF CTPS1 GNA12 RTL5 PARP14 TSC22D1 CHORDC1 ARHGEF3 GOLGA2 CCNJ AFAP1L2 MTBP RGS3 MCM10 WDR13 KDELR2 CDH15 EXOSC9 HNRNPU NUP88 BARD1 SURF4 MAF ACAT2 JUP TLR6 BNIP2 ITPR2 AKR1A1 NUP205 MINDY2 CNN2 AUNIP TKT FAM171A2 CNOT1 SOS2 RMI1 TYMS BRCA1 POLE3 MED13 CDCA5 TPT1 ENSA AK2 HCN2 CRIM1 GINS1 CLCN6 KHSRP NUP155 FIGNL1 PLCXD1 RFTN1 SLC22A4 BCL6 NHERF1 SPEN GINS3 MLX RBM22 CRELD1 DBF4B POFUT2 SLC25A1 MAP1B DCP2 ZRANB2 KCTD2 ATOSB CLN6 PLEKHA6 HYAL3 MCRIP1 CDKN2D CYP27C1 STX2 TRAPPC6A E2F8 WDR47 CCM2 RAD18 HNRNPH2 DBI PDGFC TTC17 RETSAT MYBL2 TCF19 FBXO2 ARHGAP24 ITPKB PLPP3 DEK DNAAF9 SLC29A2 CREBBP PLEKHB2 MRPL57 OAS2 FDPS CYB5R3 VMP1 POLD1 FERRY3 PAPSS2 WDHD1 RRM2 API5 CDK12 CCNG2 OSTC NDRG3 RPL10 SPARC HPRT1 AJUBA VRK2 MMP14 EFNB1 MCM8 ARHGAP1 RNF215 STIL MXD4 URB1 C1RL NR1D1 CLSPN MCM3 SLIT2 CDCA7L RBL1 NCAPH MX2 DYRK1B CENPM MAST2 PAX3 HAUS8 SSTR2 AXL SCD GLUL SDC1 SACS TWIST1 MGP AEN DDX60 UTP4 ZWINT EBP PRSS23 KLHDC4 TRIB2 PDHB PEG10 NPTX1 ORAI2 SLC17A5 CIC CCNT2 DOCK11 DUT CDCA7 NECAP2 CERCAM COQ2 CMTR1 BAMBI CERK TSPAN14 HSP90AA1 OPN1SW PARP9 PFKFB2 LRATD2 RRAS DSN1 F3 ERAP1 CTNNAL1 ZNF107 HEY1 TTI1 RNF138 EIF2AK2 TLR3 TONSL SLC25A43 ZNF697 RCC1 SF3B3 ENDOV SRSF10 RIPK4 UTP20 CRCP NAV3 PSG4 TMEM64 SLC25A23 TIPIN WTIP KANTR IFI16 TRA2B USP43 CDC7 FLNA RAB40C SANBR ADGRB2 LOX BMAL2 FZD1 TTF2 NT5DC2 PAQR3 EWSR1 PGD SNRNP40 THOP1 COPA CHAF1A GABRE CSDE1 NBN RANBP1 TCOF1 PRKAR1A SEMA3A RFC4 LSS SNX5 CDKN1C EXOC3L2 MARK4 RBBP8 FUS RANBP3L CASP1 AFAP1 CCN2 KCNMA1 SLF2 GPR176 HELZ2 TMEM47 TDRKH CRYZ MMAB RPS6KA2 ATL3 SERINC3 UBE2T ACSL4 TK1 CEP97 ITPRID2 RTL8C FAM111B POLD3 GOLM1 RBM24 SNTB2 CDC45 PINK1 PC RAB2A CLCF1 AP2A2 SSH1 RAB5B RAB6A SFT2D2 TMEM38A RAB22A SLC6A6 SUN1 NBL1 ASAP1 PSMD1 ACACA MLEC KDM4B ACSS2 DRD2 MAN2B2 FAM111A SNN ARHGAP18 SH3BP4 GINS2 FUBP1 CDC25A XPO4 PNKD NEXN PLAC9 TFAP2A ZNF207 NOL11 CNKSR3 PCNA FCGRT TRAF1 CDC42EP3 CDS2 ZC2HC1A RHOBTB2 TCERG1 ZNHIT1 G6PD MT-ND4 CCNE1 SEPTIN9 GNG11 NABP1 SSH3 CASP8AP2 GLCE STK25 PCSK4 MAT2A FEN1 IL31RA MAPK3 SHISA2 HDAC5 GBP1 NR2F1 LRR1 CHML HSP90AB1 GIN1 FOSL2 MAGED2 TBX3 NUP43 WDR76 TMEM65 CDT1 YIPF3 SSRP1 STRIP2 BRD7 SECISBP2L FAM117A CCNG1 GALNT1 MLH1 OCEL1 COL16A1 CCDC80 TCEAL8 TMX4 NYAP2 NUDT16 POLR2B XAF1 NCK2 LRRFIP1 MOV10 ATAD2 TEDC2 PLPPR2 XRCC2 WDR36 MAMDC4 RNPEPL1 ECH1 NHSL3 MCM4 STK40 MAP2 SPOCD1 CALU RNF213 DNAJC9 DNAAF3 TRIQK E2F2 ANO8 ZGRF1 WDR37 CHAF1B RGS20 STX16 CDK2AP1 CHP1 ACBD3 OSBPL2 SLC2A6 MARVELD1 NUP153 RGL1 PCLAF MSH6 CAPN1 PLEKHA4 TNFAIP1 TRANK1 TP73 DCAF16 MCAM CPT1A EIF5 YIF1A EPHB4 ARL6IP5 URB2 PCYT2 LMNB1 A4GALT PCYOX1 CLN8 PRMT2 CES2 ODC1 DTL HNRNPA3 ZNF367 CCN1 CYP2S1 ANXA6 EXT2 TEF OSBPL3 SEC22C CHST7 BRIP1 ZFYVE21 CYGB DNM2 RARB KDELR1 GALNT11 NRP1 C1QBP ANAPC16 U2SURP ERG28 ZBTB46 OPN3 NOP56 ANAPC11 RAD51AP1 MTF2 CIB1 PLS3 MYO1C MET SMAD7 COL27A1 ACE TM7SF2 ZCCHC24 EPHA2 YY1AP1 TRIM22 KNTC1 ACLY SRSF7 CSE1L STC1 CIP2A PITX1 CDH6 XPO1 MATCAP2 FOXL2NB SDSL KLHL24 SYNPO ZYX
Column: ADVS-9-2104640-s006.xlsx-SIM_KD_oppositely-Unnamed_1
Caption: Supplemental Gene list 4  Click here for additional data file

Paper: PMC9218776 (part 3 of 3)
